Paper: PMC9530212
Source: Rummagene, which extracts columns of genes from supplementary tables. Genes are given as human symbols even where the study used another organism, and not in the table's order.

Column: 41467_2022_Article_33097.nxml--Unnamed_1
Caption: GeneLOC115110RIIAD1MRPL9LINGO4FLG–AS1FCER1GIL1R2SLC9A4RFTN2NEU4LINC01237CCDC66EAF2SLC15A2RUVBL1TIPARPFAM114A1NFKB1LOC553103MIR3936SLC22A5SEPT8UQCRQRGS14ITGB8JAZF1ERMP1HHEXSUFUWBP1LSYT13MYO7AAAMDCNABP2SPPL3ABCB9PITPNM2CDK2AP1CHP1ITPKAIQGAP1DEXINSMCE1IL4RATP2A1LINC00672RPL19MED1STARD3PGAP3ERBB2GRB7IKZF3GSDMBGSDMAPSMD3MED24RARA-AS1SMARCE1STAT5AHEXIM1SPATA32LRRC37A4PLOC644172MGC57346CRHR1-IT1KANSL1KANSL1-AS1LRRC37AZNF652SPOPSMAD4POLIMUC16FOXA3STMN3LIME1IL18R1D2HGDHGAL3ST2TSLPPDLIM4BACH2IL33RAB5BRPS26UBAC2-AS1UBAC2REREC7orf26MUC2MUC5ACFADS1SIK2HDAC7
Genes (83): AAMDC ABCB9 ATP2A1 BACH2 CCDC66 CDK2AP1 CHP1 D2HGDH DEXI EAF2 ERBB2 ERMP1 FADS1 FAM114A1 FCER1G FOXA3 GAL3ST2 GRB7 GSDMA GSDMB HDAC7 HEXIM1 HHEX IKZF3 IL18R1 IL1R2 IL33 IL4R INTS15 IQGAP1 ITGB8 ITPKA JAZF1 KANSL1 LASP1NB LIME1 LINGO4 LRRC37A MED1 MED24 MRPL9 MUC16 MUC2 MUC5AC MYO7A NABP2 NEU4 NFKB1 NSMCE1 PDLIM4 PGAP3 PITPNM2 POLI PSMD3 RAB5B RERE RFTN2 RGS14 RIIAD1 RPL19 RPS26 RUVBL1 SEPTIN8 SIK2 SLC15A2 SLC22A5 SLC9A4 SMAD4 SMARCE1 SPATA32 SPOP SPPL3 STARD3 STAT5A STMN3 SUFU SYT13 TIPARP TSLP UBAC2 UQCRQ WBP1L ZNF652
